Gene lists read by software from the paper's tables and supplementary files (Rummagene). Names were converted to human gene symbols, whatever the organism studied; row order is not kept.

Genes (279): TRIM71 CXCL5 MYCN RND2 CDH1 INAVA SBK1 GAP43 PPP1R9A CD200 COBL FRAT2 RIMS3 LIN28B PCDHA6 PRSS8 TENT5B CYP26A1 EPPK1 PLS1 LEFTY2 APOC1 DPPA2 CENPV ACVR2B SFRP2 ACTA1 FZD3 GAL CRISPLD1 PPP2R2B DCLK1 RAB25 SINHCAF ST6GAL1 SLC16A10 LIN28A EDNRB CD24 SERPINB9 BEND4 SCGB3A2 RAB3IP KDR SPINT1 CCND2 FGFR2 HELLS CDCA7 PPM1H ESRP1 DMKN HAS3 ZFP42 CDH3 CLDN6 EPHA1 SNRPN NTS HMGB3 GYG2 PTPRZ1 UNC5D CDS1 FOXH1 NMRK2 ZNF711 PHC1 CFAP95 GNG4 FGF13 STRBP POU5F1 KRT18 JARID2 ITM2A SEMA6A ADCY2 L1TD1 CBX2 POLR3G ERBB3 MEGF10 IQGAP2 BLM AMT GABRB3 GDF3 FAM169A ST6GALNAC3 CDC25A NMU SLC16A9 GPR19 KLHL23 DRAXIN SCG3 RPL21 F11R SYNGR3 EGLN3 AIF1L TPD52 EPB41L4B UGT8 SYT1 CXADR CLDN10 ITLN2 CYP2S1 SORL1 SNX10 GLDC COL4A6 AP1S2 PRDM14 RBP1 AASS NASP SOX2 PRKCQ LCK SALL2 BST2 VSNL1 SEPHS1 DNMT3B CYYR1 VASH2 DNMT3A NAP1L3 FGFR3 CDO1 SLC2A14 PDPN MAP7 COCH ADD2 PRR5 GPM6B ADGRV1 ICA1 CA11 ADGRG2 SNCA NANOG TNNT1 CRABP1 DDX25 NEFL COL9A3 SALL4 NR6A1 PDZD4 RASGEF1A OLFM1 STOX2 GCNT2 APOE KIF5C ZIC3 JPH1 ZIC2 ZNF589 CLDN7 DSG2 CECR2 FREM2 OTX2 RNF125 NSG1 NRARP ARID3B SYT6 KRT8 PLP1 KIF1A LRRN1 DSC2 IDO1 TET1 VANGL2 CALB1 CPVL ACTC1 PARD6B GCA NEBL PMAIP1 NELL2 SCNN1A ZNF423 FABP5 GPC4 IGSF3 B4GALT6 FAM124A SOX4 TOX3 LRATD2 SPP1 ANK3 MTF2 DPPA4 CRIPTO SLC7A3 NLRP2 ALPL PIM2 MAL2 F2RL1 SALL3 LEFTY1 PTPRD CTSV NLGN4X VAMP8 CXCR4 CNMD ORC1 IGF2BP1 HEY2 GRB14 PLAAT3 IGFBPL1 GPRC5B TERF1 PPM1E NAP1L2 TMEFF1 CNTNAP2 PIPOX GRK3 CRMP1 SHISA2 TIAM1 PROM1 SOX11 SH3GL3 CKMT1B TDRP FZD5 ASRGL1 RBPMS2 DEPDC1B IGFBP2 AP1M2 BEX2 DIPK1B FLVCR1 CGNL1 SPINT2 MOB3B GPR160 CHD7 RBM47 TRIM24 HS6ST2 KCNQ2 USP44 ELAVL2 GATM LRRC8B TUBB2B ZSCAN10 ESRP2 HOOK1 EPCAM NODAL FOXA3 PMEL RASL11B HERC5 KCNG3 ANOS1 VRTN CA14 MYO5C PAIP2B
Column: pone.0012664.s015.xls-up_ES_ipS-Unnamed_1
Caption: cells we have selected the top 1,000 most highly ranked Unigene clusters (see supplementary **File S2**)  Top 1000 changes human. Summary of genes among the top 1000 changes in any human pairwise comparison with details of presence among the top 1000 and rank in all comparisons and highlighting similarities and differences between ES and iPS cells.(2.74 MB XLS)  Click here for additional data file

Genes (305): PPP1R3C COL1A1 ALPK2 ENG LURAP1L COL6A3 PTGS1 LYST SLFN11 TSPO FBLN5 MOXD1 RUNX1 PTX3 CPQ LAMA4 SEPTIN11 PARVA PLP2 FILIP1L RBMS3 IGFBP3 COL3A1 COX7A1 RCN3 IL7R THBS2 CAV1 FGF5 FMN2 ITGA4 THBS1 LPXN SYNPO2 VAMP5 SERPINE1 FOSL2 MSRB3 CEBPD CA12 COPZ2 OXTR COL16A1 CD248 PDGFC TMEM119 COL6A1 ANGPTL2 IFIT1 MEIS1 LOX RGMB ITGBL1 S100A4 PAMR1 CLIP4 STING1 DLC1 GBP1 CLEC3B NUPR1 KDELR3 SEMA3C CAV2 GNG11 VGLL3 MME COL6A2 ENPP2 MVP COL1A2 SRGN CAT CAVIN1 ACVRL1 PRSS23 GPRC5A NR2F2 ANPEP FRMD6 SAMD9 NNMT SLC8A1 TGFB1I1 LY96 DPYD TIMP2 IGFBP5 NFIC SPOCK1 FAM114A1 IFI44 ADAM12 PRRX1 PSG3 COLEC12 EPAS1 MMP1 RGS4 CASP1 DKK3 RPS6KA2 PCGF5 DAB2 IL6ST WNT5B CLEC2B TWIST2 CTSK TBX5 CAMK2N1 KRTAP1-5 VEGFC GSTM3 LRP10 RHOBTB3 GAS1 CLDN11 WNT5A ZEB1 CDKN2C SPOCD1 HOXC6 BGN PSG6 ATP8B1 CRYAB CALHM2 BACE1 MFAP5 RAC2 SH3PXD2A SQOR MEIS2 PXDC1 DRAM1 CREB3L1 PDGFRA LMNA RECK PDCD6 LAYN EFEMP1 GPNMB SLC16A3 MXRA7 NR2F1 NTN4 ABCC3 AEBP1 PDE1C ADAM9 MMP2 LOXL4 SRPX2 KRT34 MACROH2A1 GLIPR1 SIX1 P4HA2 DOCK10 IGFBP7 ADAMTS5 CEMIP FOXF2 TBX3 VASN LRRN4CL LGALS3 NFIX TGFBI MMP3 HSPB3 ADGRA2 OSMR PSMB9 RAB32 SSPN GALNT5 NT5E MFAP4 RFTN1 CD59 GREM1 RGCC CDH11 PMP22 CCDC80 ACTA2 MXRA5 DCN CTSB ANTXR1 CTHRC1 CERCAM LTBP2 SERPINB7 MAB21L1 CLEC11A OPTN KCNK2 CCDC92 DKK1 VDR LOXL1 GAS6 HSPB6 RIN2 ATP2B4 LTBR FKBP9 AGPAT3 NIPAL2 STAT1 PSG5 SHOX2 BTN3A2 EFEMP2 COL15A1 CRISPLD2 TCEA3 MAP1A SETD7 C1S BICC1 AK5 SYNC MBD2 FIBIN NDRG1 CCDC9B PLSCR4 DDR2 NPR3 COL5A1 GLT8D2 PSG9 MICAL2 SLC22A4 MKX CNTN3 COMMD3 TMEM204 CD44 LUM FN1 HOXA9 SYNE3 TSHZ1 SERPINB2 AHNAK POSTN EVA1A TGM2 KLF2 LMO7 MBNL2 IGFBP6 TNS1 OSR2 EMP3 PRR16 ADAMTS1 MAMLD1 MYLK MYOF C1R ADIRF SFXN3 NRP1 FAP CD109 DPP4 NID2 PDGFRB SGCD TGFBR2 HTRA1 IFI16 EGFR SULF1 MGLL SPON2 MXRA8 CASP4 CPED1 CD99 LPAR1 SVEP1 TIMP3 IL1R1 FBN1 INPP4B ECM1 TNFRSF11B SELENOM CDC42EP3 SLIT2 SP100 MR1 EMILIN1 PCOLCE SNAI2 COL12A1 ARID5B
Column: pone.0012664.s015.xls-down_ES_iPS-Unnamed_1

Genes (47): CGN MAP3K9 SLC7A2 SLC2A3 MYBL2 ZNF649 PLEKHG4B SLC1A6 GINS1 DIAPH2 KLKB1 EZR PRIM1 CER1 FRZB LGALSL CORO2A RFC4 SOX3 NRN1L PRKCZ IGDCC3 RAB17 PCSK9 GALNT3 CENPU WNK3 HESX1 DAPK1 RGS5 DLK1 PKP2 FBXL16 HAPLN1 BCL11A ARHGAP45 FGFR4 RABGAP1L NPPB CA2 TSPAN12 RARRES2 BEX5 PLPP2 BEX1 ARG2 TCEAL2
Column: pone.0012664.s015.xls-up_only_ips-Unnamed_1

Genes (43): C1QTNF5 CFH SAMD9L PTGFR HOXD10 TBX2 ITGA11 ALDH1L2 RHOJ TIMP3 FGF7 AHNAK2 ABI3BP SERINC2 IAH1 EMP1 EBF1 MBNL1 MAP3K20 HOXA10 ANG FBLN2 ASPH ISLR PRRX1 CD99L2 PRSS12 OLFML1 MASP1 MAP3K7CL SMPD1 SSTR1 IRAG1 TTC3 CRIM1 TAPBP GEM CD302 CDC42EP5 SSPN PARP9 SEMA5A HSPB7
Column: pone.0012664.s015.xls-down_only_ips-Unnamed_1

Genes (35): MARVELD2 ZNF462 SMPDL3B ARFGEF3 NFE2L3 GUCA1A PCDHB5 KCNMB4 PLAAT1 IL17RD GRPR CNKSR2 GNA14 TRIML2 ZNF93 FOXO1 ADAMTS19 WDR72 UGT3A2 SLAIN1 E2F5 RMI2 MYEF2 SOHLH2 KIF21A AUTS2 TMEM125 VWDE CHST4 CD74 TTC9 ATP1A2 NSUN7 CLDN4 HMGB3
Column: pone.0012664.s015.xls-up_only_es-Unnamed_1

Genes (67): ITPRID2 S100A6 PTGR3 IL6 BAG3 LGALS1 GRK5 CDKN1A ULBP2 SERPINF1 TRAM2 COMT H3C2 ANTXR2 CSRP1 ZEB2 LHFPL6 HLA-B AKR1C2 FLNC COL5A2 NABP1 CCL2 AKR1C1 MRC2 FOXC1 LAMB2 WLS IGF2 S100A16 GLIS3 ITGA5 TWIST1 PRNP ZCCHC24 CXCL12 TSPYL5 PTPRM PLAUR TBC1D9 ARSJ TRIM4 SLC2A10 JUN NAV3 AXL NR3C1 ANXA1 TENT5A ATP10D PAPPA HEG1 SLC1A4 CYP1B1 TNC CAPN2 BDNF FAS FOXD1 LIX1L F3 NEXN GASK1B APCDD1 AMIGO2 SRPX ITPRIPL2
Column: pone.0012664.s015.xls-down_only_es-Unnamed_1

Paper: PMC2941458
